Paper: PMC8185923
Source: Rummagene, which extracts columns of genes from supplementary tables. Genes are given as human symbols even where the study used another organism, and not in the table's order.

Column: 12885_2021_8361_MOESM3_ESM.xlsx-Table-The_effects_of_the_HPV16_E6_and_E7_on_the_level_of_well-known_transcriptional_targets_of_high-risk_HPV_oncoproteins; 12885_2021_8361_MOESM3_ESM.xlsx-Table-Unnamed_3
Caption: In addition, E6 and E7 specific RT-PCR in this study (Additional file 2) and p5**3**  Additional file 3. The effects of the HPV16 E6 and E7 on the level of well-known transcriptional targets of high-risk HPV oncoproteins
Genes (15): CDKN1A, CDKN2A, DSC1, FLG, IVL, KRT1, KRT13, MDM2, S100A8, S100A9, SPRR1A, SPRR2A, SPRR2B, SPRR3, TERT

Column: 12885_2021_8361_MOESM1_ESM.xlsx-miRNA_mRNA_interactions-Target_mRNA
Caption: first, we identified miRNAs, lncRNAs and mRNAs which were differentially expressed in HFK-E6/E7 cells. ≥**1**  Additional file 1. The lists of StarBase v2.0, DianaTools-LncBase v.2 and miRTarBase search results
Genes (406): ABCA1, ABCA12, ABCG2, ACER2, ACOT4, ADAM21, ADAMTS17, ADAMTSL1, ADH6, AKAP12, AKR1C3, AKT3, ALDH3B1, ANKRD29, ANKRD9, ANO1, ANPEP, APOC1, AQP10, ARHGAP18, ARHGAP22, ARHGAP42, ARHGAP45, ARL9, ARSI, ASCL2, ATP2A3, ATP9A, AZGP1, BARX2, BCHE, BCL11A, BCL2L1, BDNF, BHLHE41, BIK, BMP8B, BMPR1B, BTN3A3, C12orf56, C3, C5, CABLES1, CACNA2D4, CACNG4, CADM1, CALHM5, CCDC169, CCDC9B, CCL5, CCNP, CD248, CDC25C, CDKN1A, CDKN1C, CDKN2A, CELSR3, CEP85L, CES3, CGAS, CHDH, CHI3L2, CHRNB4, CIMAP3, CLCA4, CLEC11A, CLMN, CNIH2, CNTNAP3B, COL1A1, COL3A1, COL5A1, COL8A2, COL9A2, CORO2B, COXFA4L2, CPAMD8, CREG2, CRIP2, CSF1, CST6, CTHRC1, CTSF, CTXN1, CUL9, CXCL1, CXCL2, CXCL3, CXCL5, CXCR2, CYP24A1, CYP26B1, CYP3A5, CYP4F22, CYRIA, DAB2, DAPK2, DCBLD2, DDN, DLX3, DLX4, DNALI1, DNMT3B, DOK7, DPYSL3, DUSP2, E2F2, EEIG2, EGLN3, EHF, EMP2, ENC1, ENPP1, EPB41L1, F8A2, F8A3, FAAH2, FABP6, FAT3, FBLN2, FBLN5, FBXL7, FCRLA, FGFR4, FKBP10, FLG2, FOXA2, FOXE1, FZD1, FZD10, FZD2, FZD4, FZD9, GABRB3, GAS1, GAS7, GASK1B, GATM, GBP6, GCH1, GCK, GCNT2, GCNT4, GDF15, GIPC2, GJB6, GM2A, GPC3, GPC4, GPR156, GPR27, GPRIN1, GPRIN2, GRB7, GREB1, GRIP2, H2AC18, H2AC19, H2AC20, H2AC6, H2BC18, H2BC21, H2BC5, H3C4, H4C16, H4C8, HDAC9, HEPHL1, HES2, HHIPL1, HMCN1, HPDL, HS3ST1, HS3ST3B1, HUNK, ICAM1, ID2, IGF2, IGFBP5, IKZF2, IKZF3, IL12RB2, IL1A, IL33, IL36RN, IL6, IL7R, ILDR1, INA, INHBA, INPP5D, INSR, IVL, KALRN, KCNK5, KIF17, KIT, KLHL35, KLK1, KLRK1, KRT33B, KRT4, KYNU, LCN2, LFNG, LGR6, LHX4, LHX6, LIF, LIFR, LIMD2, LMCD1, LOXL1, LOXL2, LRAT, LRFN1, LRRK2, LSP1, LYPD5, MAGI2, MANEAL, MARCKSL1, MATK, MCTP1, MDM2, MEIS3, MEST, MOV10L1, MRC2, MRGPRX3, MYOM2, NABP1, NAP1L2, NCAM1, NECAB1, NECTIN3, NEFH, NEFM, NEGR1, NES, NEURL1B, NEURL2, NFKBIZ, NINJ1, NINL, NKX3-1, NLRP10, NLRP3, NOTCH1, NPNT, NR4A1, NRIP3, NRK, OLFML2A, PAK3, PAPPA, PCDHGC5, PCED1A, PCSK4, PDE2A, PEAR1, PEX5L, PIWIL4, PKIA, PLCB1, PLEKHG1, PLEKHG4, PLIN4, PLLP, PLPPR5, PLS1, PLXND1, PODXL, PODXL2, POU2F2, PPP1R36, PRDM1, PRUNE2, PTGS1, PTGS2, PTP4A3, PTPRS, PYGM, PYGO1, QRFPR, RAB15, RAB42, RAD9B, RASA4B, RASEF, RASGRP1, RASIP1, RBM24, RBP1, RET, RGCC, RGMA, RGS14, RHCG, RNF128, RRM2, RSPO4, RTN2, S100A8, S1PR1, SAA1, SAMD9L, SAPCD2, SCML2, SCN8A, SEC16B, SELENBP1, SEMA3C, SEMA5A, SERPINB10, SERPINH1, SESN1, SFMBT2, SGPP2, SHISAL1, SIPA1L2, SLC10A6, SLC19A3, SLC2A13, SLC35G2, SLC44A5, SLC46A3, SLC5A1, SLC8A1, SLC9A7, SLCO4A1, SLPI, SOX11, SPARC, SPATA18, SPMIP4, SPRR3, ST6GALNAC1, STOX1, SUSD3, SVIP, SYNGR3, SYNM, SYNPO2, SYT12, SYT14, SYT7, TAGLN, TBXAS1, TCEA3, TCEAL7, TCF15, TENT5C, TERT, TFPI, TGFA, TIGAR, TIMP2, TIMP3, TIPE1, TLR3, TM7SF3, TMCC2, TMEM229B, TMPRSS4, TNC, TNFAIP3, TNNI3, TNS1, TP53INP1, TPPP3, TRIM22, TRIM73, TRIM74, TRPM6, TRPV4, TSLP, TSPAN1, TSPOAP1, UCHL1, VASN, VCAN, VPS37D, WNK3, WNT10A, WNT10B, WNT3, WNT7B, WNT9A, XKR9, YBX2, ZBTB16, ZEB1, ZFHX4, ZFYVE28, ZG16B, ZMAT3, ZNF117, ZNF157, ZNF415, ZNF439, ZNF454, ZNF665, ZNF704, ZPLD1, ZYG11A
